Paper: PMC10122460
Gene lists read by software from the paper's tables and supplementary files (Rummagene). Names were converted to human gene symbols, whatever the organism studied; row order is not kept.

Column: peerj-11-15154-s002.xlsx-table-Gene
Caption: According to a —log ratio—>1.4 and P <0.05, 216 of these were further screened (**Table S1**)  A —log ratio—< 1.4 and P< 0.05, 216 of these were further screened  Click here for additional data file
Genes (213): ACAN, ACE2, ACSM2A, ACSM2B, ACY3, ADCY8, ADGRF1, AGXT2, ALKAL2, ALPK2, ANGPTL4, ANK1, ANPEP, AOC1, AQP6, ASPG, ATP6V0A4, ATP6V0D2, ATP6V1B1, ATP6V1G3, B3GNT4, BBOX1, BDH1, BSND, CA9, CALCA, CCL20, CCN1, CD70, CDH2, CDH4, CDHR5, CEND1, CFTR, CGREF1, CKMT1A, CKMT1B, CKMT2, CLCNKA, CLCNKB, CLDN2, CLDN8, CLEC18A, CLEC18B, CLEC18C, CLNK, CLRN3, CNTN3, COL23A1, COXFA4L2, CP, CR1L, CREB3L3, CTNNA2, CUBN, CWH43, CXCL14, CYP11A1, CYP2J2, CYP4A11, DDC, DEFB1, DMRT2, DNAH11, DNAJB13, DPYS, DUSP15, EDN2, EGLN3, ENPEP, ENPP3, EPB41L4B, EPHA7, EPN3, EPO, ESPN, FA2H, FABP6, FABP7, FAXC, FBN3, FGF9, FOSB, FOXI1, FREM1, GABRD, GALNT14, GALNT17, GBA3, GCGR, GDF6, GGT1, GGTLC2, GLIS1, GLYAT, GPR143, GRIA4, GRIK3, GRIN2A, GSTA1, GSTA2, HAGHL, HAO2, HAVCR1, HCN2, HEPACAM2, HHATL, HHLA2, HILPDA, HK2, HNF4A, INPP5J, IQSEC3, IRX3, KBTBD12, KCNK3, KISS1R, KLK1, KLK15, KLK3, KLK4, LCN2, LGI4, LOX, LRP2, LRRTM1, MAP7D2, MCHR1, MGAT3, MYEOV, MYH11, MYH8, MYO3A, NAT8, NDNF, NEGR1, NMRK2, NPTX2, NR0B2, NUPR2, OPCML, PCSK6, PGF, PKP1, PLA2G4F, PNCK, PNMA2, PPFIA4, PPM1E, PRAP1, PREX2, PRIMA1, PVALB, RASAL1, RBP4, REG1A, RHBG, RHCG, RNF186, SCGN, SEMA5B, SFTPB, SH3GL2, SLC17A3, SLC17A4, SLC22A12, SLC22A2, SLC26A7, SLC28A1, SLC2A5, SLC39A5, SLC4A1, SLC4A9, SLC5A10, SLC5A12, SLC5A8, SLC6A13, SLC6A3, SLC7A9, SLC9A2, SMOC1, SORCS3, SPTBN2, STAC2, STAP1, STC2, SYNGR3, SYT10, TFCP2L1, TGFA, TJP3, TM4SF5, TMEM130, TMEM213, TMEM255A, TMEM38A, TMEM45A, TMEM61, TMEM91, TMPRSS2, TNFAIP6, TOX3, TRIM15, TRIM50, TRIM9, TRPA1, TUBA3D, TUBA3E, UGT1A9, UGT2A3, UPB1, USH1C, VSIG1
